Gene lists read by software from the paper's tables and supplementary files (Rummagene). Names were converted to human gene symbols, whatever the organism studied; row order is not kept.

Genes (15): SREBF1, PCK1, IL1B, SCD, FASN, PNPLA2, GAPDH, ACTB, TNF, ACOX1, PLIN1, IL10, CPT1A, G6PC1, PPARA
Column: mmc1.docx-0-Gene

Paper: PMC12870047
